Paper: PMC10284692
Source: Rummagene, which extracts columns of genes from supplementary tables. Genes are given as human symbols even where the study used another organism, and not in the table's order.

Column: 41586_2023_6172_MOESM7_ESM.xlsx-Human_Nevus_Skin_Up-Gene
Caption: differences between congenital hairy nevi and adjacent normal facial skin, and patient-to-patient variability (Fig. **5**)  Differential gene expression between nevus vs. non-nevus control human skin as revealed by bulk RNA-sequencing
Genes (1147): A1BG, AANAT, ABHD1, ABTB2, ACCSL, ACP5, ADAM21, ADAM23, ADAMTS19, ADAMTS4, ADAMTSL5, ADARB2, ADGRB3, ADGRF1, ADGRG1, ADRA2B, ADRA2C, AEBP1, AFAP1L2, AFF2, AFF3, AHCYL2, AICDA, AIF1L, AJAP1, AKAP19, AKR1B1, AKT3, ALDH1A3, ALDH1L2, ALDH3B1, ALG1L2, ALPK2, ALX1, AMD1, AMN1, ANGPTL7, ANKRD45, ANKRD53, ANKS1A, ANO5, ANXA5, AP1S2, APBA2, APH1B, APOBEC3A, APOC4, AQP2, ARAP3, ARHGAP20, ARHGAP31, ARHGAP42, ARHGEF33, ARHGEF40, ARID5B, ARMC3, ARMCX1, ARMH4, ARNT2, ARRDC3, ARSL, ART3, ASAP1, ASB11, ASB9, ASPHD1, ASPNAT, ATP1B2, ATP4A, ATP4B, ATP6V0D2, ATP8A1, ATP8B2, ATRNL1, B3GALT1, B3GAT1, B3GNT6, B4GALNT4, B4GALT6, BAALC, BACE2, BAIAP2L2, BAIAP3, BAMBI, BATF2, BCAN, BCAS4, BCHE, BCL2A1, BEGAIN, BEST1, BFSP1, BHLHA9, BICD1, BIRC7, BMPER, BMPR1B, BRINP3, BST1, BST2, BTBD18, BTBD8, BTN1A1, C10orf90, C11orf24, C12orf76, C16orf96, C19orf67, C19orf84, C1GALT1C1L, C1QL1, C1QL3, C1QTNF5, C2, C20orf96, C22orf15, C3orf18, C3orf70, C4orf50, C8orf89, CA1, CA14, CA5B, CABCOCO1, CABLES1, CACNA1B, CACNA1D, CADM1, CALCR, CALHM1, CAMKV, CAPN5, CAPS, CATIP, CATSPERT, CBLN4, CBS, CC2D2A, CCDC110, CCDC144A, CCDC154, CCDC181, CCDC184, CCDC68, CCDC78, CCDC8, CCL18, CCNB3, CCND3, CCNJL, CCSER1, CD177, CD320, CD44, CD59, CD63, CD68, CD79B, CD99, CDC42EP3, CDH19, CDH2, CDK5R1, CDKN1C, CDKN2A, CEACAM1, CELF2, CELF5, CENPVL1, CENPVL3, CEP170, CEP295NL, CEP85L, CERS1, CFAP141, CFAP276, CFAP52, CFAP65, CFAP97D1, CFH, CFHR3, CFL2, CGREF1, CHADL, CHCHD6, CHIA, CHIT1, CHL1, CHRNB2, CHST11, CHST14, CHST9, CHSY3, CILP2, CIMAP1D, CIMIP2C, CIMIP5, CIMIP6, CLCF1, CLCN7, CLDN20, CMBL, CMTM5, CNGA3, CNMD, CNNM1, CNRIP1, CNTN1, CNTN4, CNTNAP1, CNTNAP4, COL11A2, COL20A1, COL22A1, COL24A1, COL25A1, COL26A1, COL2A1, COL9A1, COLEC11, COLGALT2, CORO2B, CPEB1, CPEB2, CPN1, CPN2, CPNE5, CPQ, CPS1, CR1, CR1L, CRACD, CRISPLD1, CRTAC1, CRTAP, CRYGN, CRYL1, CRYM, CSH2, CSNK1A1L, CSPG4, CSRP1, CST1, CTH, CTSF, CTXND1, CUBN, CXCL10, CXCL13, CXCL9, CYGB, CYP11A1, CYP26C1, CYP2U1, CYP4V2, CYP7A1, CYP8B1, CYTL1, DAAM2, DAPK1, DAZ1, DBNDD1, DCAF12L1, DCAF12L2, DCDC2B, DCHS1, DCT, DCX, DENND1A, DENND5B, DGKB, DGKI, DIP2C, DIPK1B, DIPK1C, DIRAS1, DISC1, DISP1, DISP2, DISP3, DIXDC1, DKKL1, DLC1, DLGAP1, DLL3, DMRTA2, DMRTB1, DNAI2, DNAI3, DNAJC22, DNAJC5G, DOCK10, DOK5, DPYSL4, DRC7, DSTYK, DUSP15, DUSP4, DUSP6, DUSP9, DYNC1I1, EBLN2, EDNRB, EFCAB13, EFCAB5, EFHD1, EFNA2, EFR3B, EID1, EIF2S3B, ELFN1, ELOVL2, EMILIN1, EMP3, ENPP2, EOMES, EPDR1, EPHA5, EPOR, ERBB3, ERFE, ERICH4, ERVFRD-1, ETNK2, ETS1, ETV1, ETV5, EVA1A, EXD1, EXTL1, EZHIP, F5, F7, FAM149A, FAM163A, FAM167B, FAM174B, FAM181B, FAM194C, FAM47E-STBD1, FAM78B, FARP1, FAXC, FBLL1, FBXO7, FCGR2A, FCRL5, FEZ1, FGD4, FGF14, FGF5, FGFBP2, FIGN, FLACC1, FLRT1, FMN1, FMN2, FMNL2, FN3K, FOXD2, FOXD3, FOXD4L3, FOXL2NB, FOXN2, FRMD5, FRZB, FSTL5, FTCDNL1, FXYD1, FXYD5, FXYD7, FZD9, GAB2, GAB4, GABBR2, GABRA5, GAD1, GAL3ST2, GAL3ST3, GALE, GALNTL5, GALNTL6, GAPDHS, GARIN2, GAS2L3, GAS7, GBP4, GCK, GCNT2, GDAP1L1, GDF1, GDF10, GDF11, GDF15, GDNF, GFPT2, GH1, GHDC, GJB1, GJC1, GLB1L, GLMP, GLRA2, GMPR, GNAO1, GNG2, GNG4, GNG7, GNPDA1, GOLGA8H, GOLGA8J, GOLGA8R, GPAT2, GPM6B, GPNMB, GPR137B, GPR141, GPR143, GPR158, GPR19, GPR25, GPR37, GPR37L1, GPR62, GPRC5B, GPSM1, GPSM3, GPX3, GRAMD1A, GRAMD1B, GREB1, GRIA1, GYG2, GYPC, H1-7, H2AC25, H2BC12L, H3-7, H3C3, HACD1, HAGHL, HCN1, HERC3, HES6, HFM1, HGFAC, HHATL, HHIPL1, HIF3A, HIPK2, HKDC1, HMCN1, HMGA2, HNMT, HOXB7, HOXC5, HPCA, HPCAL4, HPDL, HPN, HPS5, HPSE2, HRH2, HRK, HS3ST1, HS3ST2, HSD17B11, HSD17B14, HSPA12A, HSPB2, HTR2B, HTRA4, HYDIN, ICAM1, IGDCC3, IGF1R, IGF2BP2, IGF2BP3, IGLL1, IGLL5, IGSF11, IGSF5, IKZF4, IL17D, IL5RA, INHBC, IRF4, IRS2, ITIH3, ITIH6, ITLN1, ITM2C, JADE2, JPH1, JPH4, KANK2, KAT2B, KCNA1, KCNA2, KCNAB2, KCNG2, KCNIP1, KCNJ10, KCNJ13, KCNJ5, KCNN1, KCNN2, KCNT2, KCNU1, KCTD14, KCTD16, KCTD19, KEL, KHDRBS3, KIAA1549L, KIAA1614, KIAA1755, KIF25, KIF26B, KIF3C, KIF5C, KIF6, KLF1, KLHDC7B, KLHL14, KLHL32, KLHL34, KLHL38, KLHL40, KLRG1, KMO, KRTAP10-11, KRTAP10-6, KRTAP10-7, KRTAP10-8, KRTAP10-9, KRTAP12-3, KRTAP12-4, KRTAP13-1, KRTAP5-1, KRTAP9-6, KRTAP9-7, L1CAM, LBX2, LDB3, LDHAL6B, LDHB, LDLRAD3, LEF1, LGALS3BP, LGI3, LGI4, LHB, LHFPL2, LHFPL3, LIMD2, LINGO2, LKAAEAR1, LMO3, LOXL4, LPA, LRAT, LRFN5, LRMDA, LRP2, LRRC14B, LRRC4B, LRRC4C, LRRC63, LRRC71, LRRC74A, LRRC8D, LRRN2, LRRN3, LRRN4CL, LRRTM2, LRRTM4, LSAMP, LURAP1, LYPD6, LYPD8, LZTS1, MACIR, MAD1L1, MAEL, MAGED4, MAGED4B, MAL, MAML3, MAMLD1, MAP2, MAP3K11, MAP9, MAPK4, MARCKSL1, MARVELD1, MBP, MC4R, MCHR1, MCOLN3, MDGA2, MED12, MEGF10, MEIS3, METRN, METTL9, MFGE8, MGAM2, MGAT5, MIA, MINAR1, MIP, MITF, MKRN3, MLANA, MLPH, MMACHC, MMP10, MMP16, MMP17, MOK, MPPED2, MRGPRX3, MRM1, MRPL10, MS4A15, MSC, MSI1, MSR1, MT-ATP8, MT-CYB, MT-ND4, MT-ND4L, MT-ND5, MT1A, MT1F, MTCL3, MTHFD1L, MTHFS, MTSS2, MX2, MXI1, MYEF2, MYL7, MYLK3, MYO10, MYO5A, MYOZ3, MYT1, MZB1, NAALADL1, NALCN, NAP1L3, NAT14, NAV1, NAV3, NBPF4, NBPF6, NCAM1, NCAM2, NCAN, NDN, NDST3, NECAB2, NECTIN3, NEK6, NELL1, NES, NETO1, NHEJ1, NHLRC4, NICOL1, NIN, NKAIN3, NKAIN4, NKX2-4, NLE1, NLGN1, NLGN3, NLRP6, NMRK2, NPAS3, NPM1, NPM2, NPTXR, NR0B1, NR0B2, NR1I2, NR4A1, NR5A1, NRCAM, NRG3, NRIP3, NRP2, NRROS, NRXN2, NT5C1B, NT5M, NTN3, NTNG1, NUDT10, NUDT3, NUP210L, OMG, OPN3, OR1E1, OR1L8, OR2A1, OR2A42, OR2L13, OR2W3, OR3A3, OR51E2, OR7A5, OR7D2, OSBPL7, OSBPL9, OSGIN1, OSTM1, P2RX6, P2RX7, PABPC5, PAG1, PALD1, PAMR1, PAQR8, PATE2, PAX3, PAX5, PAX7, PCARE, PCBP3, PCDH7, PCDHA3, PCDHAC2, PCDHB11, PCDHB3, PCDHB6, PCDHGA12, PCDHGA3, PCDHGA9, PCDHGB2, PCDHGB7, PCDHGC4, PCDHGC5, PCSK1N, PDE10A, PDE6C, PDE6G, PDGFD, PEG10, PEX5L, PFKFB2, PFKM, PFN2, PGCKA1, PHC1, PHEX, PHF21B, PHF24, PHLDA1, PHLPP1, PHOX2A, PIK3CD, PIP4K2A, PIP4P2, PIR, PIWIL1, PKHD1, PKIG, PKN1, PKNOX2, PLA1A, PLA2G1B, PLA2G2D, PLA2G4C, PLAG1, PLAT, PLEKHA2, PLEKHB1, PLEKHO2, PLGLB2, PLOD3, PLP1, PLPP7, PLPPR4, PLPPR5, PLXNC1, PMEL, PMP2, PNMA2, PNMA6A, POC1B-GALNT4, POPDC1, POPDC3, POU3F2, POU3F3, PPFIA2, PPFIBP1, PPIAL4F, PPP1R3C, PPP1R42, PPP1R9A, PPP2R2B, PRAME, PRDM8, PREX1, PRKCA, PRKD1, PRKG2, PROK2, PRSS23, PRSS56, PRSS57, PRTG, PRXL2B, PSRC1, PTAR1, PTCHD4, PTGER1, PTGES3L, PTN, PTPRG, PTPRJ, PTPRM, PTPRN2, PTPRZ1, PTX4, PXT1, PYCR1, PYGL, PYGO1, QPCT, QPRT, RAB36, RAB39A, RAB39B, RAB42, RAB6C, RAP2B, RARB, RASSF3, RASSF8, RBM11, RCBTB2, RDH8, RENBP, RFPL2, RFTN2, RGL3, RGR, RGS12, RGS20, RHD, RHO, RHOBTB3, RHOJ, RIMBP3, RIPOR2, RIPPLY2, RIPPLY3, RLBP1, RLN1, RNF144A, RNF157, ROPN1, ROPN1B, RPH3A, RRAGD, RTP4, RUBCNL, RXRG, S100A1, S100A13, S100B, SAMD13, SAMD4A, SAP30, SARDH, SARM1, SAXO3, SCAMP5, SCARF2, SCHIP1, SCIMP, SCN1A, SCN1B, SCN4A, SCN8A, SCRG1, SCUBE3, SDC3, SDCBP, SERP2, SERPINE2, SEZ6L2, SFTPB, SFTPC, SGCD, SGCE, SGK3, SH3GL2, SH3TC2, SHANK1, SHBG, SHC4, SHCBP1L, SHF, SHISA2, SHISA4, SHISA6, SHISA7, SHROOM1, SLC16A4, SLC19A1, SLC22A11, SLC24A2, SLC24A4, SLC24A5, SLC27A1, SLC2A13, SLC30A2, SLC35B2, SLC35F1, SLC41A3, SLC45A2, SLC4A3, SLC4A4, SLC4A7, SLC4A8, SLC5A10, SLC6A15, SLC9B1, SLC9B2, SLCO1C1, SLCO4A1, SLCO5A1, SLITRK2, SMIM1, SMIM10, SMIM11, SMYD1, SNAI2, SNCA, SNCB, SNURF, SNX10, SNX22, SNX32, SNX8, SORBS2, SOWAHA, SOX1, SOX10, SOX12, SOX13, SOX5, SOX8, SPATA22, SPATA9, SPIB, SPON1, SPP1, SPRED1, SPRY2, SPRY4, SRGAP1, SSH1, SSX1, ST3GAL4, ST3GAL5, ST3GAL6, ST6GAL1, ST8SIA6, STAM, STK10, STK32A, STK32B, STMND1, STON1-GTF2A1L, STPG2, SUGCT, SULT1C2, SULT1C4, SUPT3H, SV2A, SWAP70, SYDE1, SYDE2, SYNPO2L, SYT14, SYT5, TACR2, TAFA3, TAFA5, TAMALIN, TAS2R10, TAS2R31, TBC1D16, TBX2, TBX22, TBX4, TCERG1L, TCL1A, TDRD1, TDRD7, TDRD9, TEAD2, TECPR2, TECTB, TEKT4, TFAP2B, TGDS, TGFB1I1, THY1, TIAM2, TIMD4, TIMP2, TLNRD1, TLR4, TLR9, TM4SF5, TM7SF3, TMBIM4, TMCC2, TMEFF1, TMEM106A, TMEM108, TMEM132D, TMEM145, TMEM163, TMEM198, TMEM204, TMEM221, TMEM229B, TMEM252, TMEM26, TMEM272, TMEM35A, TMEM47, TMEM98, TMOD1, TMPRSS5, TMX4, TNFRSF11B, TNFRSF14, TNFSF12, TNFSF12-TNFSF13, TNFSF9, TNIK, TNS3, TP53TG3D, TPCN2, TPP1, TPTE2, TRAK2, TRH, TRIB2, TRIM50, TRIM58, TRIM6, TRIM61, TRIM63, TRIM9, TRIQK, TRMT9B, TRNP1, TRPA1, TRPM1, TRPM3, TRPV2, TSGA10, TSGA10IP, TSPAN10, TSPAN15, TSPAN19, TTC23L, TTC34, TTC7B, TTPA, TTR, TTYH2, TUB, TUBA4B, TUBB2B, TUBB3, TUBB4A, TUSC3, TXNDC2, TYR, TYRP1, UBL3, UGT2B7, UNC5D, UNC80, UPK2, USH2A, USP17L1, USP44, USP51, VAT1, VAX2, VCAM1, VCX, VCX3A, VEGFD, VEPH1, VIM, VPS37D, VSTM2A, VSTM2B, VXN, WDFY1, WDR17, WDR38, WDR64, WDR93, WNK4, WSCD1, XYLT1, YIPF7, ZAR1, ZBTB10, ZBTB47, ZBTB8B, ZC3H10, ZC3H12C, ZCCHC24, ZDHHC19, ZFHX3, ZMAT3, ZMYND12, ZNF106, ZNF157, ZNF214, ZNF280A, ZNF280B, ZNF385B, ZNF496, ZNF660, ZNF697, ZNF704, ZNF727, ZNF80, ZNF835, ZNF853, ZNF98

Column: 41586_2023_6172_MOESM7_ESM.xlsx-Human_Nevus_Skin_Down-Gene
Genes (2160): A2ML1, AACS, AADAC, AADACL2, AADACL3, ABCA12, ABCA7, ABCB1, ABCB11, ABCC12, ABCC3, ABCG8, ABHD5, ABO, ABRA, ABTB3, ACAA2, ACAD11, ACADVL, ACAT2, ACE2, ACER1, ACER2, ACKR1, ACOT1, ACOT13, ACOX2, ACOX3, ACP3, ACP4, ACP6, ACSBG1, ACSBG2, ACSL1, ACSL5, ACSM2A, ACSM3, ACSM6, ACTA1, ACVR2A, ACY3, ADAD2, ADAM20, ADAM28, ADAM33, ADAMTS18, ADAMTS6, ADAMTS9, ADCY10, ADCY8, ADD2, ADGB, ADGRD1, ADGRD2, ADGRF4, ADGRG6, ADGRL3, ADGRL4, ADH1B, ADH1C, ADH4, ADH6, ADH7, ADRB3, ADTRP, AFG2B, AGPAT4, AGR2, AGR3, AHSP, AIM2, AIPL1, AIRE, AJUBA, AK4, AK7, AKR1C2, AKR1C3, AKR1D1, ALAS1, ALAS2, ALB, ALCAM, ALDH1L1, ALDH2, ALDH3A1, ALDH3A2, ALDH8A1, ALOX12, ALOX12B, ALOX15B, ALOXE3, ALS2CL, ALX3, AMBP, AMDHD1, AMELY, AMTN, AMY1C, AMY2A, AMY2B, ANGPTL1, ANGPTL4, ANGPTL6, ANK3, ANKDD1B, ANKRD18A, ANKRD2, ANKRD22, ANKRD33B, ANKRD35, ANKRD36C, ANKRD66, ANKS1B, ANLN, ANO1, ANO9, ANXA2R, ANXA8, ANXA8L1, AP1M2, APELA, APLF, APOA1, APOA5, APOB, APOBEC2, APOBEC3B, APOC1, APOC3, APOL5, AQP9, AR, ARAP2, ARG1, ARHGAP11B, ARHGAP26, ARHGAP36, ARHGAP40, ARHGAP8, ARHGDIG, ARHGEF28, ARHGEF35, ARHGEF38, ARHGEF5, ARID3C, ARK2C, ARL4A, ARL5C, ARMC12, ARMS2, ARR3, ARSF, ART4, ASAP3, ASB14, ASB4, ASCL2, ASCL4, ASCL5, ASGR1, ASGR2, ASIC4, ASIP, ASPDH, ASPG, ASPM, ASPRV1, ASS1, ASTL, ASTN1, ATAD2, ATG16L2, ATG9B, ATOH1, ATP13A4, ATP13A5, ATP2C2, ATP6V1C2, AURKB, AURKC, AWAT2, AXDND1, B3GALT5, B3GAT2, B3GNT4, B4GALNT3, BBOX1, BCAS1, BCAT2, BCL11A, BCL11B, BCL2L10, BCL2L14, BCL2L2-PABPN1, BCO1, BCO2, BDKRB1, BDKRB2, BEST2, BEST3, BEST4, BHMT, BICD2, BICDL1, BICDL2, BIN2, BLK, BLMH, BLNK, BMAL1, BMAL2, BMP2, BMP3, BMP5, BNIP5, BNIPL, BPIFB2, BPIFC, BPY2C, BRICD5, BRIP1, BSND, BSPRY, BTAF1, BTBD16, BTC, BTNL3, BTNL8, BTNL9, BUB1, BUB1B, C10orf62, C10orf67, C11orf52, C11orf65, C11orf91, C12orf56, C14orf39, C19orf33, C19orf73, C1QTNF9B, C1orf105, C1orf116, C1orf167, C1orf210, C1orf87, C1orf94, C22orf31, C2CD2, C2CD4A, C2CD4B, C3, C3orf52, C3orf80, C4BPB, C5orf34, C5orf46, C5orf47, C6, C6orf141, C6orf15, C7orf57, C8orf34, CA10, CA12, CA13, CA2, CA3, CA5A, CA8, CA9, CACNA1H, CACNA1I, CACNA2D3, CACNB2, CACNG1, CACNG6, CACNG8, CALHM3, CALHM5, CALML3, CALML5, CALML6, CALN1, CALY, CAMK1D, CAMK2A, CAMK2B, CAMP, CAMSAP3, CAPN12, CAPN13, CAPN8, CAPNS2, CAPZA3, CARD14, CARD18, CARD9, CARMIL3, CASQ1, CASZ1, CATSPER2, CATSPER4, CATSPERD, CATSPERG, CAVIN2, CBLC, CCAR1, CCDC138, CCDC146, CCDC150, CCDC152, CCDC166, CCDC178, CCDC18, CCDC34, CCDC7, CCDC73, CCER2, CCK, CCKBR, CCL11, CCL16, CCL20, CCL25, CCL27, CCNB2, CCNL1, CCNO, CCR2, CCR3, CCR4, CCR6, CCZ1B, CD163L1, CD164L2, CD1A, CD1B, CD24, CD244, CD300A, CD300E, CD36, CD40LG, CD5L, CDA, CDC25C, CDC42BPG, CDCA2, CDCA7, CDCP1, CDH10, CDH12, CDH16, CDH18, CDH20, CDHR1, CDHR2, CDHR4, CDK1, CDS1, CDX4, CEACAM7, CEBPG, CEBPZ, CELF4, CELSR1, CENPA, CENPE, CENPF, CENPK, CENPP, CENPU, CEP128, CEP162, CEP290, CEP55, CEP57L1, CEP95, CERS3, CES1, CES4A, CES5A, CFAP107, CFAP144, CFAP161, CFAP221, CFAP45, CFAP57, CFAP58, CFAP73, CFAP74, CFAP96, CFHR1, CFI, CFTR, CGA, CGB2, CGB7, CGN, CHCT1, CHGA, CHGB, CHI3L1, CHI3L2, CHMP4C, CHODL, CHP2, CHRD, CHRDL2, CHRM2, CHRM4, CHRM5, CHRNA1, CHRNA3, CHST15, CIDEA, CIMAP1A, CIMAP2, CIMIP2B, CIRSR, CKM, CKMT1A, CKMT1B, CLC, CLCA2, CLCA4, CLCNKA, CLDN1, CLDN16, CLDN17, CLDN3, CLDN34, CLDN4, CLDN8, CLEC12A, CLEC2A, CLEC2B, CLEC4F, CLEC4M, CLEC5A, CLHC1, CLIC3, CLIP4, CLMP, CLPSL2, CLSPN, CLSTN3, CLVS1, CMYA5, CNDP1, CNFN, CNGA1, CNGA4, CNGB1, CNTN5, CNTN6, CNTRL, COCH, COL13A1, COL17A1, COL19A1, COL23A1, COL4A5, COL6A6, COL7A1, COMTD1, CORO2A, COX6B2, COXFA4L2, COXFA4L3, CP, CPA1, CPA2, CPA4, CPA5, CPB2, CPEB3, CPNE4, CPNE9, CPO, CPSF4L, CRABP1, CRACR2B, CRAT, CRB3, CRCT1, CRISP2, CRISP3, CRNKL1, CRNN, CRYAA, CRYBA1, CRYBA2, CRYBB2, CRYBB3, CRYBG2, CSAD, CSF2, CSN1S1, CSRNP3, CSRP2, CST6, CSTA, CTAGE15, CTAGE4, CTAGE8, CTNNA3, CTNNBIP1, CTSE, CTSV, CUL3, CUX2, CWC22, CWC25, CWC27, CWH43, CXADR, CXCL17, CXCL6, CXCL8, CXCR1, CXCR2, CYB561D2, CYP17A1, CYP1A2, CYP2A13, CYP2C18, CYP2C9, CYP2E1, CYP2J2, CYP2R1, CYP2W1, CYP3A4, CYP3A5, CYP4A11, CYP4A22, CYP4B1, CYP4F12, CYP4F2, CYP4F22, CYP4F3, CYP4F8, CYP4Z1, CYSLTR1, CYSLTR2, CYYR1, DAAM1, DACH1, DACH2, DAPL1, DAPP1, DAW1, DBI, DBX2, DCD, DCST1, DCST2, DDC, DDIAS, DDO, DDX60L, DEF6, DEFB1, DEFB4A, DEGS1, DEGS2, DENND2C, DENND2D, DEPDC1B, DERL3, DES, DGAT2, DGAT2L6, DGKA, DHCR24, DHRS2, DHRS9, DIRAS2, DIRAS3, DKK4, DLEU7, DLG2, DLG5, DLGAP2, DLGAP5, DLK2, DLL1, DLX5, DMBT1, DMBX1, DMKN, DNAAF3, DNAH3, DNAH7, DNAH8, DNAH9, DNAJC12, DNAJC2, DNAJC21, DNAJC28, DNASE1L2, DNTTIP2, DOCK3, DONSON, DPP10, DPYS, DQX1, DRC12, DRGX, DRICH1, DSC1, DSC3, DSCAM, DSG1, DSG3, DSP, DUOX2, DUOXA1, DUOXA2, DYDC2, DYNAP, DYNLT5, E2F2, E2F8, EBP, ECEL1, ECSCR, ECT2L, EDAR, EDN1, EDN3, EEF1A2, EEF2K, EEPD1, EFCAB8, EFHC2, EGFL6, EGFR, EGR3, EHF, EIF1AY, EIF5B, ELAVL4, ELFN2, ELL3, ELMO3, ELMOD1, ELOVL3, ELOVL4, ELOVL5, ELOVL7, EMB, EMCN, EMX1, EMX2, ENDOU, ENKUR, ENO1, ENPP4, ENTHD1, EPB41L4B, EPB42, EPCAM, EPHA4, EPHB6, EPO, EPPK1, EPS8L1, ERCC5, EREG, ERG, ERICH3, ERICH5, ERMN, ERP27, ERVMER34-1, ERVW-1, ESF1, ESPN, ESR2, ESRP1, ESRP2, ESYT3, ETFDH, ETV3L, ETV7, EVPL, EVPLL, EXO1, EXOC3L4, EXPH5, EYA4, EZH2, F11R, F2RL1, F3, F9, FAAH2, FABP4, FADS1, FADS6, FAM110C, FAM111B, FAM124B, FAM131C, FAM13C, FAM153A, FAM156B, FAM184A, FAM184B, FAM187B, FAM209B, FAM227A, FAM25A, FAM25C, FAM25G, FAM3D, FANCB, FANCD2, FANK1, FASTKD1, FAT2, FBP1, FBP2, FBXL16, FBXO39, FBXO40, FBXW10, FBXW10B, FCER1A, FCGBP, FCGR3A, FCGR3B, FCHO1, FCN1, FCRL1, FCRL6, FDCSP, FDPS, FERD3L, FERMT1, FETUB, FFAR2, FFAR3, FGF22, FGF8, FGFBP1, FGFR2, FGFR3, FGG, FIBCD1, FILIP1L, FJX1, FLG, FLG2, FLRT2, FLRT3, FLT3, FLVCR2, FMO1, FOS, FOXB1, FOXH1, FOXI2, FOXJ1, FOXN1, FOXN4, FOXQ1, FREM1, FREY1, FRMPD1, FRMPD3, FRY, FSIP2, FSTL4, FTCD, FUT6, FXYD6-FXYD2, FZD10, G6PC1, GAB3, GABRA2, GABRA3, GABRE, GADD45G, GAL, GALNT13, GALNT4, GALNT8, GALR1, GAN, GARIN1A, GAS2L2, GAST, GATA3, GBP2, GBP5, GCGR, GCH1, GCKR, GCM1, GCNT4, GCOM1, GCSAM, GDF5, GDF7, GDPD2, GET4, GFI1, GFRA4, GGT6, GGTLC3, GHRL, GIMAP7, GIMAP8, GIPC2, GJA9, GJB3, GJB4, GJB5, GJB7, GK, GK5, GKAP1, GKN1, GLDN, GLOD5, GLTP, GLYATL1, GMNN, GNL2, GNPAT, GOLGA8Q, GP1BB, GP2, GP6, GPAT3, GPC5, GPHA2, GPR12, GPR142, GPR157, GPR17, GPR26, GPR31, GPR39, GPR45, GPR50, GPR68, GPR87, GPRIN2, GPT, GPT2, GRAMD1C, GRAPL, GRB14, GRB7, GREP1, GRHL1, GRHL2, GRID2IP, GRIK1, GRIK5, GRIN2B, GRIN3A, GRIP1, GRM2, GRM6, GRM8, GRTP1, GSDMA, GSDMB, GSDMC, GSG1, GSTA3, GSTO2, GSX2, GTPBP10, GUCA2B, GUCY1A2, GUCY2C, H1-2, H2AB2, H2AC14, H2AC15, H2AC16, H2AC18, H2AC21, H2AC8, H2BC9, H4C3, H4C4, HACL1, HAL, HAMP, HAND1, HAND2, HAO2, HAP1, HAS1, HASPIN, HBA1, HBA2, HBB, HBG2, HCAR2, HCAR3, HEATR4, HEATR9, HEBP2, HECTD4, HELT, HES2, HESX1, HGD, HJURP, HMCN2, HMGB3, HMGCLL1, HMGCR, HMGCS1, HMGCS2, HMGN5, HMMR, HMX2, HNF4A, HOOK2, HOPX, HORMAD2, HOXA10, HOXA13, HOXA2, HOXA5, HOXA6, HOXA7, HOXA9, HOXB8, HOXC10, HOXC11, HOXC12, HOXD10, HOXD11, HOXD9, HPR, HS3ST6, HSD11B1, HSD17B1, HSD17B13, HSD17B4, HSD17B6, HSD3B2, HSP90B1, HSPA4, HSPA4L, HSPB3, HTATSF1, HTR1E, HTR3A, HTR7, HUNK, HYAL4, ICA1, IDE, IDO2, IFNLR1, IFT74, IGFL2, IGFL4, IGSF1, IGSF10, IGSF23, IGSF9, IGSF9B, IHO1, IK, IKZF2, IL13RA2, IL15, IL17A, IL17F, IL17RE, IL18, IL18R1, IL1R1, IL1R2, IL20, IL20RA, IL20RB, IL22RA1, IL22RA2, IL34, IL36G, IL36R, IL36RN, IL37, IL38, IL7, IMPA2, INA, INAVA, INPP5J, INSIG1, INSYN1, INSYN2B, IPPK, IQANK1, IQCJ-SCHIP1, IRAG1, IRF6, IRS4, IRX2, IRX4, ISM1, ISX, ITGA2B, ITGAD, ITGB8, ITIH2, IWS1, IYD, IZUMO1, JAG2, JAKMIP2, JAM2, JPH3, KASH5, KATNAL2, KBTBD8, KCNA4, KCNB2, KCNC2, KCND3, KCNH5, KCNH6, KCNJ1, KCNJ15, KCNJ18, KCNJ2, KCNJ4, KCNK10, KCNK12, KCNK6, KCNK7, KCNMB2, KCNQ3, KCNV2, KCTD4, KHDC3L, KIAA0319, KIAA2012, KIF11, KIF12, KIF14, KIF15, KIF18A, KIF19, KIF20A, KIF23, KIFC2, KISS1, KISS1R, KLC3, KLF4, KLF5, KLF8, KLHL31, KLK1, KLK11, KLK12, KLK13, KLK14, KLK2, KLK5, KLK8, KLRC4-KLRK1, KNG1, KNTC1, KPLCE, KPNA7, KPRP, KREMEN2, KRR1, KRT1, KRT10, KRT14, KRT15, KRT2, KRT20, KRT222, KRT23, KRT26, KRT37, KRT4, KRT72, KRT77, KRT78, KRT79, KRT9, KRTAP20-1, KRTAP21-2, KRTCAP3, KRTDAP, KSR2, KTN1, L3MBTL4, LACRT, LAD1, LAMA3, LAMA5, LAMB1, LAMB4, LAMC2, LARGE2, LASP1NB, LCE1A, LCE1B, LCE1C, LCE1D, LCE1E, LCE1F, LCE2A, LCE2B, LCE2C, LCE2D, LCE3C, LCE4A, LCE5A, LCE6A, LCN12, LCN15, LCT, LEO1, LEP, LEPR, LGALS7, LGALS7B, LGALSL, LGI1, LGR5, LGR6, LHCGR, LHX3, LHX8, LIF, LIN7A, LIN7B, LIPH, LIPK, LIPM, LIPN, LLGL2, LMAN1L, LMNTD2, LMOD3, LOC102724197, LONRF3, LPAR3, LPIN1, LPO, LRCH2, LRFN2, LRG1, LRGUK, LRIG1, LRIT2, LRP1B, LRP4, LRRC18, LRRC39, LRRC3B, LRRC55, LRRC7, LRRC70, LRRC73, LRRC74B, LRRCC1, LRRIQ1, LSMEM1, LTA, LTB4R, LTV1, LUC7L3, LUZP2, LVRN, LY6D, LY6G6C, LY6K, LYG1, LYLDT1, LYNX1, LYPD2, LYPD6B, LYSMD4, MAB21L4, MACC1, MAGEA11, MAGI1, MAJIN, MAL2, MAOA, MAP3K5, MAP7, MAPK13, MAST1, MASTL, MAT1A, MATN4, MC2R, MCF2, MCUR1, MDGA1, ME1, MECR, MED12L, MEGF11, MELK, MEP1A, MFAP1, MFAP3, MFSD2A, MGST1, MICAL2, MIOX, MIPEP, MIXL1, MKRN2OS, MLIP, MLKL, MMP12, MMP27, MMP28, MND1, MNDA, MOBP, MOGAT1, MORN3, MPHOSPH10, MPIG6B, MPP7, MPPED1, MPZL2, MPZL3, MROH6, MRTFB, MSLN, MSMB, MSMO1, MSMP, MST1R, MT1H, MT1X, MT4, MTCP1, MTIF3, MTTP, MTUS2, MUC1, MUC15, MUC2, MUC21, MUC22, MUC3A, MUC4, MVD, MYBPC1, MYBPH, MYCL, MYEOV, MYH15, MYLK2, MYO1A, MYO1H, MYO3A, MYO3B, MYO5B, MYO5C, MYO7B, MYOCD, MYOF, MYOM3, MYRFL, MYZAP, N4BP2, NALF1, NAT2, NBEAL2, NBL1, NCAPG, NCCRP1, NDC80, NEB, NEBL, NECTIN1, NECTIN4, NEFL, NEIL3, NEK2, NEMF, NEUROD2, NEXMIF, NEXN, NFASC, NFE2, NFKBIZ, NGB, NGEF, NHLH1, NHLH2, NIPAL1, NIPAL2, NIPAL4, NKD2, NKPD1, NKX2-5, NKX2-8, NLRC5, NLRP10, NLRP2, NLRP4, NME1-NME2, NME9, NMRK1, NMU, NOD2, NOL8, NOP58, NOSTRIN, NOX1, NOXO1, NPAS1, NPAS4, NPIPA2, NPIPB15, NPIPB3, NPNT, NPR3, NPTX1, NPY4R, NPY4R2, NR5A2, NRAP, NRG4, NRK, NSDHL, NSG2, NSMCE4A, NSUN7, NT5E, NTF4, NUAK1, NUAK2, NUCB2, NUDT8, NUF2, NUP62CL, NUPR2, NUSAP1, NUTM1, NWD1, NWD2, NXF3, OBP2A, OCM, OCSTAMP, ODF2L, ODF4, OFD1, OLAH, OLIG3, OOEP, OPN1LW, OPRK1, OR10A6, OR1J1, OR2H2, OR7E24, ORC6, ORM2, OSBPL3, OSBPL6, OTC, OTOF, OTOP1, OTOP3, OVCH2, OVOL2, OVOL3, P2RY1, P2RY10, P2RY4, P3H2, PABPN1L, PADI1, PADI6, PAEP, PAGE2B, PAGE4, PAIP2B, PAK6, PALM2AKAP2, PALMD, PANK1, PAPPA, PAPPA2, PARD3, PARD6B, PARP15, PASD1, PASK, PATJ, PATL2, PAWR, PAX9, PBDC1, PBK, PCDH19, PCDHA5, PCDHAC1, PCDHB8, PCK1, PCP2, PCP4, PDCD4, PDE6A, PDHA1, PDIA2, PDYN, PDZK1, PDZK1IP1, PERM1, PERP, PFKFB1, PFN3, PGBDF, PGLYRP4, PHACTR3, PHYHIP, PI3, PIBF1, PIK3C2G, PIK3R6, PIP5KL1, PITPNM3, PITX1, PITX2, PIWIL2, PJVK, PKD1L3, PKDREJ, PKHD1L1, PKIA, PKIB, PKP1, PKP3, PLA2G10, PLA2G12A, PLA2G2C, PLA2G2F, PLA2G3, PLA2G4B, PLA2G4D, PLA2G4E, PLA2G4F, PLA2G7, PLA2R1, PLB1, PLCB4, PLCH2, PLCXD2, PLD1, PLEK2, PLEKHA1, PLEKHA7, PLEKHG5, PLEKHN1, PLGLB1, PLIN2, PLIN5, PLLP, PLPP2, PLPP3, PLXDC2, PLXNA4, PM20D1, PNISR, PNLDC1, PNLIP, PNLIPRP3, PNMT, PNN, PNPLA1, PNPLA3, PNPLA5, POF1B, POLQ, POLR1G, POU2F3, POU4F1, POU4F3, POU5F1, PPARA, PPARG, PPBP, PPDPFL, PPIAL4C, PPIG, PPL, PPM1J, PPP1R13L, PPP1R14C, PPP1R14D, PPP1R27, PPP1R36, PPP2R2C, PPP2R3A, PPY, PRAMEF11, PRAMEF12, PRB3, PRDM12, PRG2, PRKCB, PRKCG, PRKCQ, PRLR, PRMT8, PRODH, PROK1, PROKR1, PROM2, PROZ, PRPF40A, PRR15, PRRG2, PRRG4, PRSS16, PRSS22, PRSS8, PRTN3, PRXL2A, PSAPL1, PSCA, PSG5, PSMD1, PSMD7, PSORS1C1, PTCHD1, PTGFR, PTGS1, PTH2R, PTK6, PTPN21, PTPN3, PTPRK, PTPRQ, PWWP3B, PXDNL, PXMP2, PXMP4, PYY, PZP, RAB25, RAB26, RAB27B, RAB3IP, RAB41, RAB7B, RAD51AP2, RAD54B, RAD54L, RAET1E, RAET1L, RALGPS1, RALYL, RAPGEFL1, RAPSN, RASA4B, RASAL1, RASGEF1A, RASGRP1, RASL10A, RASSF6, RASSF7, RASSF9, RAX, RBAK-RBAKDN, RBBP8, RBBP8NL, RBM20, RBM47, RBM6, RBP5, REEP1, REG3G, REN, RFESD, RFPL4A, RFX2, RFX8, RGPD1, RGPD2, RGPD6, RGS22, RGS6, RGS7, RGS9, RHAG, RHBDL2, RHBG, RHCE, RHOV, RHOXF1, RHOXF2, RIC3, RIIAD1, RIMBP2, RIOX2, RIPPLY1, RMC1, RNASE10, RNF103-CHMP3, RNF151, RNF183, RNF223, RNF39, RORA, RORC, ROS1, RPGRIP1, RPRML, RPS6KA6, RPTN, RRH, RRM2, RSPH14, RSPO1, RSPO3, RTBDN, RUMY3, RUNDC3B, RXFP1, RYR3, S100A12, S100A14, S100A7A, S100A8, S100A9, S100Z, S1PR3, S1PR5, SACK1B, SACK1C, SACK1E, SACK1F, SACK1G, SAG, SALL1, SAXO1, SAXO5, SBK3, SBSN, SCAND3, SCARF1, SCEL, SCGB2A1, SCGB2B2, SCGN, SCIN, SCN11A, SCNN1B, SCNN1G, SCT, SCTR, SCUBE1, SDCBP2, SDR16C5, SDR42E1, SDR9C7, SEC14L3, SEC14L6, SELE, SELP, SEMA3F, SEPTIN4, SERPINA12, SERPINB10, SERPINB11, SERPINB12, SERPINB13, SERPINB2, SERPINB4, SERPINB5, SERPINB7, SERPINB8, SERPINC1, SERTM1, SEZ6, SEZ6L, SFTPA1, SFTPD, SGCG, SGK2, SGMS1, SH2D3A, SH2D5, SH3GL3, SH3RF2, SHCBP1, SHISA8, SHOC1, SIM1, SIPA1L1, SLC10A6, SLC13A4, SLC13A5, SLC14A1, SLC15A1, SLC15A2, SLC16A11, SLC16A12, SLC16A13, SLC16A14, SLC17A9, SLC18A1, SLC18A2, SLC22A14, SLC22A2, SLC22A23, SLC22A31, SLC22A7, SLC22A9, SLC23A3, SLC25A18, SLC25A47, SLC25A48, SLC25A53, SLC26A3, SLC26A5, SLC26A9, SLC27A2, SLC2A12, SLC2A14, SLC2A5, SLC30A10, SLC30A4-AS1, SLC35G5, SLC36A2, SLC38A1, SLC38A4, SLC44A5, SLC46A2, SLC46A3, SLC47A1, SLC47A2, SLC51B, SLC52A1, SLC5A1, SLC5A8, SLC5A9, SLC60A1, SLC67A2, SLC6A1, SLC6A12, SLC6A2, SLC8A1, SLC8A2, SLC9A2, SLC9C1, SLCO3A1, SLCO4C1, SLFN13, SLITRK4, SLN, SLPI, SLURP1, SMAGP, SMC1B, SMCO1, SMCO2, SMOC2, SMPDL3A, SNAP91, SNCAIP, SNX24, SNX31, SOHLH1, SORCS3, SOST, SOX11, SOX21, SP140, SP5, SPACA3, SPAG1, SPAG17, SPAG5, SPATA12, SPATA4, SPATA6L, SPATC1, SPDYE2B, SPESP1, SPINK1, SPINK5, SPINK6, SPINK8, SPINT3, SPMAP2, SPNS2, SPPL2A, SPRED3, SPRR2B, SPTBN2, SPTLC3, SQOR, SRCIN1, SRD5A3, SREK1IP1, SRPX2, SSTR3, SSTR5, ST18, STAP1, STAP2, STARD5, STAT4, STK31, STMN4, STOML3, STRA8, STRC, STX19, STYK1, SUB1, SULT1A3, SULT1E1, SULT2B1, SULT4A1, SUSD2, SVEP1, SVOP, SYCN, SYCP2L, SYNE4, SYNGR4, SYNJ2, SYPL2, SYT1, SYT13, SYT15, SYT8, SYTL1, TAC1, TAC3, TAC4, TACC2, TACC3, TACR1, TACSTD2, TAF7L, TAFA1, TAGLN3, TAL1, TASL, TBATA, TBC1D26, TBC1D31, TCAF1, TCEA3, TCEAL2, TCEAL6, TCN1, TCP11L2, TDRD12, TDRD5, TEC, TECRL, TEKT5, TENM1, TENM2, TENT5B, TERT, TET3, TEX101, TEX28, TEX29, TEX35, TEX46, TF, TFAP2C, TFAP2E, TFPI, TFR2, TGFBI, TGFBR3L, TGM3, TGM5, TGM6, TGM7, TH, THEM5, THRSP, THSD4, THUMPD2, TIAM1, TINCR, TIPE3, TJP3, TLCD1, TLCD2, TLCD3A, TLCD3B, TLCD4, TLCD4-RWDD3, TLX1, TM4SF4, TM7SF2, TMCC3, TMEM114, TMEM125, TMEM132B, TMEM132C, TMEM150C, TMEM154, TMEM174, TMEM178A, TMEM184A, TMEM191B, TMEM191C, TMEM233, TMEM238, TMEM238L, TMEM254, TMEM266, TMEM278, TMEM40, TMEM45A, TMEM61, TMEM63C, TMEM71, TMEM74B, TMEM91, TMEM92, TMIE, TMIGD2, TMPRSS11D, TMPRSS11E, TMPRSS11F, TMPRSS3, TMPRSS6, TMPRSS7, TMT1B, TNFAIP2, TNFAIP8, TNFRSF10A, TNFRSF10C, TNFRSF13B, TNFRSF13C, TNFRSF18, TNFRSF19, TNFRSF25, TNFSF10, TNFSF15, TNFSF18, TNIP3, TNNC1, TNNI2, TNNI3, TNNT1, TNNT2, TNNT3, TNR, TOGARAM2, TOP2A, TOP6BL, TP53AIP1, TP53TG3, TP53TG3C, TP53TG5, TP63, TPRG1, TPSG1, TRAF3IP3, TRAPPC3L, TRAT1, TRDN, TREH, TREM1, TREX2, TRIM10, TRIM15, TRIM24, TRIM29, TRIM31, TRIM54, TRIM55, TRIM67, TRIM7, TRIM71, TRMT44, TRPC3, TRPC4, TRPM8, TRPV3, TRPV6, TSHR, TSHZ2, TSKS, TSLIG1, TSPAN1, TSPEAR, TSSK1B, TSTD1, TTBK1, TTC22, TTC39B, TTC39C, TTC6, TTC9, TTK, TTLL11, TTLL7, TUBA4A, TUBB1, TUFT1, TULP1, TUT7, TXK, UBE2K, UBE2QL1, UBL4B, UBR4, UCHL3, UCN2, UGT1A10, UGT1A4, UGT1A6, UGT1A7, UGT2A1, UGT2A2, UGT2B4, UGT3A1, UGT3A2, ULK4, UMODL1, UNC13C, UNC5C, UNC93A, UPB1, UPF3B, UPK1A, URAD, USP15, VAMP8, VAT1L, VAV3, VCX3B, VDR, VEGFA, VGLL3, VIP, VIPR1, VPS13A, VPS13D, VSIG1, VWA2, VWA3B, VWC2, VWDE, WDR49, WDR53, WDR72, WFDC10B, WFDC2, WFDC5, WFDC6, WFIKKN1, WFIKKN2, WIF1, WNK2, WNT10B, WNT16, WNT2B, WNT3, WNT3A, WNT4, WNT7A, WNT7B, WNT8B, WNT9B, WSCD2, XAGE1A, XAGE1B, XAGE2, XG, XK, XKR5, XRCC2, ZBED2, ZBTB16, ZC2HC1B, ZDHHC11, ZDHHC11B, ZDHHC23, ZFPM2, ZFR2, ZGRF1, ZHX1-C8orf76, ZMAT4, ZNF107, ZNF117, ZNF138, ZNF165, ZNF185, ZNF20, ZNF254, ZNF273, ZNF287, ZNF366, ZNF385D, ZNF431, ZNF439, ZNF440, ZNF443, ZNF556, ZNF57, ZNF573, ZNF577, ZNF625, ZNF638, ZNF658, ZNF675, ZNF681, ZNF682, ZNF695, ZNF700, ZNF711, ZNF726, ZNF730, ZNF750, ZNF778, ZNF780A, ZNF799, ZNF804A, ZNF81, ZNF823, ZNF83, ZNF846, ZNF91, ZNF93, ZNG1E, ZNRF3, ZP1, ZRSR2, ZSCAN1, ZSCAN10, ZSCAN16, ZSCAN4

Column: 41586_2023_6172_MOESM13_ESM.xlsx-Fig_5c-Unnamed_0
Genes (7): CD44, COL17A1, HOPX, MITF, SOX10, SPP1, TYR

Column: 41586_2023_6172_MOESM8_ESM.xlsx-Human_primers-Gene_name
Caption: equal amount using housekeeping genes GAPDH or 18S. Primers are listed in Supplementary Table **6**  Sequence of mouse-specific and human-specific primers used for RT-PCR
Genes (8): CD44, COL17A1, DCT, HOPX, MITF, SOX10, SPP1, TYR
